Paper: PMC12729550
Source: Rummagene, which extracts columns of genes from supplementary tables. Genes are given as human symbols even where the study used another organism, and not in the table's order.

Column: animals-15-03644.nxml-Table_1-Functional_Category
Genes (22): TFEB, FGF21, INSR, SIRT3, FABP1, SCD, CPT2, IRS1, NDUFAB1, ACAA2, ACAT1, ATF4, DGAT1, HMGCL, AKT1, CD36, MAPK1, BDH1, DGAT2, CPT1A, ACOX1, OXCT1
